Paper: PMC3137612
Source: Rummagene, which extracts columns of genes from supplementary tables. Genes are given as human symbols even where the study used another organism, and not in the table's order.

Column: pone.0022070.s009.xls-Sheet1-Gene
Caption: mass index (BMI), plasma low-density lipoprotein cholesterol (LDL), high-density lipoprotein cholesterol (HDL) and triglycerides (**Table S6**)  Correlations between gene expression probes and QTs from the literature tested in the 299 twins.(XLS)  Click here for additional data file
Genes (18): ZFP90 VNN1 SORT1 LIPC FADS3 PLTP FADS1 PSRC1 TTC39B ALDH1A2 ANGPTL3 HSD11B1 CELSR2 TGFBR2 C3AR1 MMAB FADS2 LPL
